Paper: PMC5608031
Gene lists read by software from the paper's tables and supplementary files (Rummagene). Names were converted to human gene symbols, whatever the organism studied; row order is not kept.

Column: v1.xml-Table_1-Protein_Name
Genes (9): SULT1A1 SULT1A2 SULT1A3 SULT1B1 SULT1C2 SULT1C4 SULT1E1 SULT2A1 SULT4A1
